Paper: PMC10230723
Source: Rummagene, which extracts columns of genes from supplementary tables. Genes are given as human symbols even where the study used another organism, and not in the table's order.

Column: 12859_2023_Article_5352.nxml--Dataset
Caption: The detailed average value of different methods regarding ACC, AUC, Precision and recall are 85.7**1**  The AUC of competing methods on 37 circRNA datasetsAGO1AGO2AGO3ALKBH5AUF1C17ORF85C22ORF28CAPRIN1DGCR8EIF4A3EWSR1FMRPFOX2FUSFXR1FXR2HNRNPCHURIGF2BP1IGF2BP2IGF2BP3LIN28ALIN28BMETTL3MOV10PTBPUM2QKISFRS1TAF15TDP43TIA1TIAL1TNRC6U2AF65WTAPZC3H7BAVG
Genes (34): AGO1, AGO2, AGO3, ALKBH5, CAPRIN1, DGCR8, EIF4A3, ELAVL1, EWSR1, FMR1, FUS, FXR1, FXR2, HNRNPC, HNRNPD, IGF2BP1, IGF2BP2, IGF2BP3, LIN28A, LIN28B, METTL3, MOV10, PTBP1, PUM2, QKI, RBFOX2, SRSF1, TAF15, TIA1, TIAL1, TNRC6A, U2AF2, WTAP, ZC3H7B
